Paper: PMC12625226
Source: Rummagene, which extracts columns of genes from supplementary tables. Genes are given as human symbols even where the study used another organism, and not in the table's order.

Column: 40478_2025_2149_MOESM2_ESM.xlsx-Table_S5-Unnamed_1
Genes (404): SPRR2A, MAGED1, NLRP9, LRP5, EHMT1, C1QTNF2, TRIM33, MTTP, OPA1, INO80D, ATP2C1, MOXD1, TOR1AIP2, DDIAS, MYO3B, IGSF1, KIDINS220, ANKRD13B, STAC, ITGAX, MYOG, HDC, MRPL9, MORN1, OR2M5, PPP1R2C, PPP1R3F, TLDC2, ROMO1, PARP14, SRGAP2C, ZNF268, HRNR, SIGLEC11, ZC3H12B, DBN1, ZMPSTE24, THRB, PUM1, C12orf42, THADA, ZNF816, PGR, TFB2M, PRDM15, PRRG1, TSPAN33, LRTM3, BTBD1, NYX, H3C11, NUB1, ACBD5, CLSTN2, OR6C3, PTGS1, TGIF2-RAB5IF, SOX9, KDM4B, DAPK3, USP13, SHE, CLBA1, ADGRB1, RSPO2, ADGRA2, TEX15, TROAP, OTOGL, ZFP37, FBXW4, GPR153, KIF19, ATP2A2, GARIN4, MYT1L, UST, PRPF6, SCN11A, MYO16, MYOM1, ANKRD36C, KCNG3, HEPACAM2, SMAD7, GLIS1, NCSTN, KCNJ8, INPP4A, KIF4B, SAV1, TNNI2, PRKCH, NUP155, CBLB, TRPM2, PSG9, ALCAM, DRC10, RHPN2, NRG3, CD86, ZBTB40, NDST3, DLX4, ROS1, ADAMTS16, TRAF6, SHROOM2, CREBBP, PNMA2, ICAM1, EXT2, NLN, KDM4E, ZIC2, MACROD1, CNTN2, MCM2, SELPLG, PCDH11X, TMEM109, CYP24A1, NBEA, ONECUT1, WIF1, VSX1, CHPF2, BAZ2A, LAMB1, ZNF514, USH2A, KCTD1, NKX2-2, CRTC3, H2BC5, SH3D19, DNAH10, EYA4, CCDC142, ZSWIM8, SP2, PLS1, ATG4D, GBP2, MGAT4C, UNC5D, SPINK5, FKBP9, MARVELD3, GGT7, LY86, VSNL1, KEAP1, HDAC1, CHD8, DIP2B, PODXL, OR8B4, MTRR, CRACDL, CCDC78, IQCN, INTS1, TPCN2, PLCB3, NPC1L1, DDOST, TBKBP1, SKAP2, ZBTB49, PITPNM3, EPYC, ALMS1, ADGRL3, NKAPL, NPHS1, RLIM, CIITA, PRKRA, DAG1, FBXO31, SLC75A1, METTL25, TMED8, PTPRM, ZNF316, EGLN1, NCOA6, PTPRT, TMEM200C, KLHL32, COL6A6, NF2, KCND2, MIOS, ASAP3, HECW1, ADGRV1, EML6, CALY, PCDHB12, MAST4, SMO, KAT5, CRB1, RFC2, LCAT, TDRD7, SIAH2, ZNF292, PRKCG, PCSK5, EPSTI1, SYTL1, UGP2, ALOX15B, CYP1B1, MYO5C, USP24, KRT32, LMOD3, ARHGEF17, ZNF587B, TBX5, WWC2, ASPSCR1, SSH1, ZNF445, MYO9B, PRPF19, LRRC71, ELF3, EBF3, LURAP1, TECPR2, CPNE2, RNF112, ARID1B, DENND2B, GPR17, DST, PLEC, ULK3, FANCI, FAT3, UVSSA, ZXDC, VAX2, IWS1, TBC1D30, TAPT1, N4BP2, DTNB, KIF5A, TMEM218, LIPT1, TMEM120B, GUCY1B1, SLC25A4, TTN, SLC35A5, VPS13C, TNNC2, PFKP, ARHGAP31, MYO1G, RACK1, MINDY2, PRMT9, MRGPRE, HCN1, NFATC1, TSPAN32, HMBS, TRIP12, TSC1, ZXDA, ZDBF2, KPNB1, LRRC42, FBXL2, PPP2R2C, TXNDC11, GLYAT, ADGRG3, RNF169, CYP39A1, GPR151, PIP4K2C, SERPINF1, SERPIND1, UNC5CL, TP53, SLMAP, IGSF9, EDIL3, DNAH7, CENPE, DPP10, SRPK3, RYR2, KLHL2, POLR2A, BCL11A, PKD1L1, CHL1, ADRA1B, CYSRT1, EPB41L4B, ZSCAN22, DHX30, PLXNA4, SEC14L5, MUC5B, DNAJC22, MAN1A2, MAP1A, FRMPD1, DYSF, TMEM132D, RELCH, PDCD10, FRAS1, TAS2R60, TMOD3, RANBP2, LMNB1, OSGIN2, TRAPPC2L, MAN2C1, PHEX, PTPRG, GBP4, PLET1, DCDC2C, ATG9B, RBBP8, RAB11FIP5, MYOT, SYNE1, BICRA, MYH9, AFMID, FAM9A, ARHGEF40, FMN2, MYH6, GLDN, METTL27, NGEF, RBM23, KDM6A, ADCY5, FSTL1, CC2D2A, TBL3, ABCA7, MGAM, MTMR2, TENT2, DRD5, CACNA2D4, DNAH2, ASB4, DNMT3A, RAG2, CRACR2B, SLC1A6, DLK1, CORO2A, GEMIN4, XPC, NEB, ZSWIM3, GOLGB1, KIAA0513, SYNCRIP, KCNU1, CLCN7, KIT, IRF2BP2, YLPM1, PRSS12, LRP1B, OR6N2, PADI2, LINGO4, KDR, A1BG, HNRNPK, SALL1, ADAMTS18, TSPAN13, ZFPM2, BAG5, SLIT2, CDH18, RTL1, CASP3, TNN, ADCY8, MUC16, PSG3

Column: 40478_2025_2149_MOESM2_ESM.xlsx-Table_S5-Unnamed_102; 40478_2025_2149_MOESM2_ESM.xlsx-Table_S5-Unnamed_126
Genes (398): KLHL2, PLS1, PLET1, PITPNM3, PKD1L1, KCTD1, PODXL, MARVELD3, PGR, PTPRG, PLEC, MGAT4C, ATP2A2, SAV1, PDCD10, PRPF6, FANCI, EYA4, OTOGL, ALMS1, NGEF, CLSTN2, OSGIN2, GLYAT, GOLGB1, ACBD5, CYP1B1, PNMA2, EDIL3, TNN, GGT7, ZFP37, ADCY5, HRNR, AFMID, ZNF292, CCDC142, TMEM120B, MUC5B, ARHGAP31, PPP1R3F, PLCB3, TDRD7, DDOST, TSPAN13, PSG3, DNAH7, SHE, DDIAS, ZNF268, WIF1, NDST3, PPP1R2C, ABCA7, SLC1A6, EBF3, ALOX15B, TRIP12, TTN, MOXD1, ELF3, TOR1AIP2, VSNL1, GEMIN4, RSPO2, DRD5, HEPACAM2, PUM1, OR8B4, NCOA6, CRACDL, CORO2A, RBM23, FBXW4, CC2D2A, SOX9, EXT2, KIF19, LURAP1, FBXO31, DCDC2C, PARP14, TNNI2, FAM9A, ARID1B, TAS2R60, DNAH2, LRP1B, MIOS, TPCN2, PCDHB12, SMO, DBN1, KRT32, FRMPD1, ZBTB40, MYO1G, DLX4, DAPK3, PTPRT, PPP2R2C, NPC1L1, SMAD7, HNRNPK, EPYC, CALY, GLDN, TBL3, CENPE, KCNU1, ZSWIM8, XPC, MAN1A2, TAPT1, CCDC78, MORN1, TSPAN32, ROS1, ZBTB49, SERPINF1, LMOD3, ZDBF2, MTTP, KAT5, ADRA1B, KLHL32, ATG9B, THRB, DNMT3A, TMOD3, SSH1, ICAM1, PCSK5, TENT2, ZC3H12B, NKX2-2, DENND2B, FAT3, KIDINS220, ZIC2, ULK3, RYR2, RFC2, CHL1, TROAP, ADAMTS18, MYOT, TP53, SLMAP, ADCY8, LRRC42, OR6N2, EGLN1, KDM4E, EPSTI1, ROMO1, LRRC71, UVSSA, UNC5CL, TECPR2, VSX1, LMNB1, MYO3B, EML6, A1BG, PRRG1, RELCH, LRTM3, RAG2, ADAMTS16, H3C11, OR6C3, PCDH11X, CBLB, SLC35A5, KIF5A, CHD8, ZNF316, NF2, RACK1, KDR, UGP2, ZNF816, TFB2M, NCSTN, MCM2, SIAH2, MYH9, IWS1, ANKRD13B, CD86, OPA1, PADI2, MYO16, TRIM33, MYOG, SLC25A4, NPHS1, SRGAP2C, UST, HECW1, FKBP9, KCNG3, POLR2A, GBP4, NUP155, YLPM1, CHPF2, PSG9, TBKBP1, TMEM132D, OR2M5, DNAH10, TMEM200C, KCNJ8, MAST4, SYNE1, ADGRB1, RAB11FIP5, KPNB1, PTGS1, ZXDA, EPB41L4B, PFKP, PRDM15, TSC1, PRKCH, RNF112, FRAS1, TBX5, CYP24A1, SEPTIN5, CNTN2, CPNE2, HDAC1, SELPLG, CRB1, ASPSCR1, ZMPSTE24, ADGRA2, GARIN4, ADGRG3, FBXL2, PIP4K2C, ALCAM, DST, KIF4B, DRC10, BCL11A, CREBBP, NBEA, NUB1, TRAF6, GPR17, NRG3, MTMR2, PRMT9, FMN2, LY86, IGSF1, SHROOM2, CASP3, DLK1, KDM4B, HCN1, CLCN7, SYNCRIP, METTL25, ARHGEF40, SH3D19, CRTC3, PRKCG, MGAM, SERPIND1, BAG5, CYP39A1, LRP5, SP2, ZSCAN22, DHX30, TMED8, PRSS12, CACNA2D4, KIAA0513, ZFPM2, NYX, DIP2B, RBBP8, LIPT1, SLC75A1, SPINK5, IGSF9, PHEX, TMEM109, VPS13C, UNC5D, DPP10, MRGPRE, ONECUT1, TXNDC11, RNF169, ATG4D, KIT, MYH6, GLIS1, VAX2, MAP1A, CYSRT1, H2BC5, PTPRM, SKAP2, TLDC2, ADGRL3, TBC1D30, ASAP3, EHMT1, C1QTNF2, USP24, DYSF, IRF2BP2, TEX15, TNNC2, BAZ2A, MYO5C, NLN, HMBS, ZNF445, SCN11A, COL6A6, KCND2, ASB4, LCAT, SEC14L5, NKAPL, INO80D, ADGRV1, SYTL1, DAG1, SIGLEC11, RLIM, RANBP2, SLIT2, STAC, SRPK3, USP13, PLXNA4, NFATC1, ARHGEF17, NEB, LAMB1, ATP2C1, ANKRD36C, PRKRA, MYO9B, THADA, WWC2, CDH18, MYOM1, ZXDC, C12orf42, GPR151, SPRR2A, TMEM218, TGIF2-RAB5IF, MYT1L, CIITA, HDC, PRPF19, INPP4A, DNAJC22, MACROD1, KDM6A, RTL1, BTBD1, DTNB, ITGAX, TRPM2, ZNF587B, GPR153, N4BP2, SALL1, MRPL9, MAN2C1, KEAP1, USH2A, ZNF514, ZSWIM3, FSTL1, MUC16, NLRP9, GBP2, MAGED1, INTS1, TSPAN33, LINGO4, TRAPPC2L, MTRR, RHPN2

Column: 40478_2025_2149_MOESM2_ESM.xlsx-Table_S5-Unnamed_106
Genes (119): TBX5, KIT, H2BC5, UGP2, MYOG, MYO9B, SKAP2, EPYC, LINGO4, SMO, DYSF, ELF3, SEPTIN5, DST, LRRC71, H3C11, ADGRL3, RBM23, EHMT1, DDIAS, ROMO1, LURAP1, NLN, UVSSA, TSPAN13, MTMR2, METTL25, ATP2C1, ADGRB1, ADCY3, MYH9, KRT32, CRACDL, RYR2, HCN1, FBXW4, CREBBP, NKX2-2, ASAP3, DNAH2, SALL1, OTOGL, PRPF19, MARVELD3, FANCI, RNF112, CYP24A1, HDAC1, MAP1A, NKAPL, ZBTB49, NLRP9, ZSWIM8, BCL11A, TECPR2, KIF5A, CHD8, DBN1, MRGPRE, SRGAP2C, OSGIN2, INPP4A, CALY, GLDN, PRMT9, SCN11A, SRPK3, RBBP8, HNRNPK, CD86, OR8B4, CIITA, KDM4B, TTN, ADAMTS18, PTPRG, RACK1, ZSWIM3, ADGRG3, SHROOM2, PTPRM, SLIT2, POLR2A, PSG11, CRB1, PRKCH, ATG9B, ITGAX, YLPM1, OR2M5, DRD5, DHX30, CCDC78, KCTD1, PCDH11X, PRPF6, EGLN1, USH2A, TLDC2, PIP4K2C, TNNI2, TMED8, CYP1B1, ZNF816, PDCD10, KAT5, SERPINF1, ZNF445, KDM4E, KDM6A, ZC3H12B, CYSRT1, TRPC7, ADGRA2, RLIM, SYNE1, LRTM3, RANBP2, PLET1

Column: 40478_2025_2149_MOESM2_ESM.xlsx-Table_S5-Unnamed_116
Genes (378): ADGRG3, TRAPPC2L, CYP39A1, DPP10, DCDC2C, RFC2, WIF1, MYO3B, NGEF, GOLGB1, IWS1, STAC, EPB41L4B, KIT, SEC14L5, KIAA0513, ATG9B, KIF4B, TRPM2, ATP2C1, MAP1A, SRGAP2C, FAM9A, NUP155, SYNE1, COL6A6, TGIF2-RAB5IF, PRKCG, HNRNPK, NFATC1, SLIT2, TPCN2, CD86, SERPIND1, MACROD1, KDM4E, PLXNA4, SLC25A4, BAG5, ZSWIM3, WWC2, SSH1, PCDHB12, TROAP, ZMPSTE24, NRG3, KDR, PADI2, FRAS1, MTMR2, LIPT1, PODXL, FBXW4, NLN, KCND2, MYH6, KIF19, RACK1, INPP4A, DNAH7, ZNF268, CRACDL, ZFP37, UNC5D, DAG1, CREBBP, CC2D2A, CCDC142, KPNB1, EXT2, RLIM, DLK1, TAS2R60, PARP14, SALL1, LY86, MYOG, SP2, CENPE, ANKRD36C, PITPNM3, OR2M5, ADRA1B, PTPRG, PFKP, NF2, NPHS1, DDOST, NEB, GGT7, EBF3, SLC35A5, TMOD3, GPR153, ADAMTS16, SLMAP, FKBP9, TSC1, ASAP3, HRNR, ARID1B, DRD5, XPC, INO80D, TRIM33, DNAJC22, NDST3, CCDC78, PTPRT, ZNF514, TMEM120B, NKAPL, NCOA6, ASPSCR1, NKX2-2, RNF112, LRRC42, VPS13C, LURAP1, EGLN1, CYP24A1, FAT3, DDIAS, GARIN4, MOXD1, TEX15, MGAT4C, MARVELD3, SH3D19, PUM1, ADGRL3, ZXDA, PRDM15, SRPK3, RBBP8, TSPAN32, ITGAX, UST, CNTN2, ARHGEF40, SCN11A, HDAC1, AFMID, TBL3, SEPTIN5, TMEM132D, ELF3, ACBD5, RELCH, ALCAM, EYA4, ADCY5, CACNA2D4, IGSF9, OSGIN2, CYSRT1, TFB2M, RAB11FIP5, EDIL3, ZDBF2, TP53, TSPAN13, KCNU1, GLIS1, LRTM3, ICAM1, DYSF, PRSS12, SPRR2A, ARHGAP31, SHE, PRPF19, ZSWIM8, MYH9, KCNJ8, SLC1A6, SYNCRIP, CRB1, FBXO31, MAST4, ZNF445, VSX1, NBEA, TAPT1, TSPAN33, HCN1, ZFPM2, PSG9, INTS1, PTGS1, TTN, ZXDC, ATP2A2, RNF169, UNC5CL, TNN, PPP1R3F, NUB1, HECW1, PRMT9, ZNF292, MORN1, MYO5C, MAN1A2, DBN1, MIOS, PLCB3, PDCD10, RYR2, DTNB, EPSTI1, TNNC2, KIDINS220, TRAF6, FSTL1, SYTL1, ADCY8, IGSF1, TDRD7, DRC10, HMBS, PIP4K2C, NPC1L1, UGP2, PSG3, CALY, KCTD1, USP13, THRB, IRF2BP2, PTPRM, CIITA, N4BP2, TNNI2, GBP2, PPP1R2C, THADA, MCM2, PLS1, LRP5, METTL25, PLET1, CLCN7, ASB4, MYO16, PRRG1, USP24, SOX9, ADGRA2, ZBTB49, ROS1, TLDC2, MYO1G, GPR151, NYX, VAX2, FRMPD1, LMOD3, PGR, ALMS1, MAN2C1, OPA1, ADGRB1, KLHL2, SMO, CHPF2, BCL11A, CHL1, H2BC5, A1BG, H3C11, KCNG3, EPYC, UVSSA, RSPO2, SPINK5, CASP3, LRP1B, TENT2, ZSCAN22, ONECUT1, RBM23, SHROOM2, SLC75A1, TMEM218, C1QTNF2, YLPM1, ALOX15B, OR6N2, HDC, CDH18, SIGLEC11, ARHGEF17, LINGO4, LMNB1, ADGRV1, ZNF816, PCSK5, OR8B4, HEPACAM2, MTTP, OR6C3, DST, KLHL32, DLX4, TRIP12, FMN2, LRRC71, ABCA7, PRKCH, PPP2R2C, FANCI, TBC1D30, KIF5A, PNMA2, MYT1L, DHX30, POLR2A, TOR1AIP2, ZC3H12B, SMAD7, DNAH10, TMEM200C, MGAM, BTBD1, KDM6A, PKD1L1, EHMT1, ADAMTS18, PRPF6, PHEX, KAT5, BAZ2A, RANBP2, USH2A, MYOM1, MTRR, EML6, ZIC2, TBX5, DNMT3A, ZBTB40, CORO2A, MYOT, PCDH11X, SAV1, VSNL1, ROMO1, LAMB1, FBXL2, ATG4D, MYO9B, SERPINF1, MAGED1, C12orf42, ZNF316, SELPLG, GPR17, MRGPRE, ANKRD13B, CBLB, OTOGL, SIAH2, GBP4, GLYAT, PRKRA, GLDN, NCSTN, KRT32, MRPL9, CPNE2, RTL1, PLEC, LCAT, CLSTN2, SKAP2, DIP2B, CYP1B1

Column: 40478_2025_2149_MOESM2_ESM.xlsx-Table_S6-Unnamed_1
Genes (141): ERBB2, TERT, ARID2, SDHB, SUZ12, SPOP, RHEB, STK11, GLI1, KDR, TET1, MTAP, CDKN2A, SLX4, MITF, JAK2, MYC, CEBPA, CDKN2B, CUX1, AKT2, BLM, CDK12, FGFR3, CXCR4, BBC3, CIITA, KIT, CIC, PTPRS, CCND2, SPEN, RUNX1, PIK3CB, FGFR1, CDK4, ELF3, GATA3, SOCS1, DNMT3B, ETV1, PTPN2, RAD51, TBX3, DDR2, PPP2R1A, YAP1, RELN, KLF2, SMARCA4, CCND1, MDM2, KMT2B, PAX5, CHEK2, ERCC4, ERCC2, ALK, TSC1, GRIN2A, ERBB3, TCF3, CYP19A1, PTPN11, CARD11, ERF, PIK3CA, NTRK1, RAF1, SMO, AKT3, EP300, GPS2, PPP6C, SESN2, CCND3, TP53, KDM6A, RAD51D, BRD4, AXL, NF1, CASP8, CDK8, MEF2B, FGFR4, AGO2, CREBBP, VEGFA, PPM1D, BRAF, MDM4, PDCD1LG2, FGF19, EZH2, DTX1, IKBKE, MGA, FLT3, VHL, BRCA1, KDM5A, RHOA, AURKA, EGR1, BCL2L1, MCL1, PIK3R2, HOXB13, FANCD2, CDH1, KDM5C, EGFR, CCNE1, MET, ATXN2, NF2, MYCN, CDK6, SRC, HNF1A, SETD2, B2M, KMT2D, CDKN2C, BCL6, CD274, ARID3A, PDGFRA, AR, GAB2, H2BC5, PALB2, SH2B3, PMS2, KEAP1, RAC1, RICTOR, PAK1, TP53BP1, NFE2

Column: 40478_2025_2149_MOESM2_ESM.xlsx-Table_S7-Unnamed_12
Genes (130): GNAS, HTR1D, CYP2S1, SLC20A1, VARS1, DAB2IP, NR5A2, PDZK1, GPR35, MYO5B, CLIC5, CDH3, ITGAE, TRPV4, GALNT9, COL11A2, SMG5, VGLL4, SPINT3, TYMS, RAB37, LY6K, THBS3, LAT2, NRM, ZMYND8, NRXN2, ZNF19, B3GALT4, FAM89A, BCAR1, TGIF1, MPIG6B, SEPTIN9, GAS7, PCYOX1, DLC1, NPC1L1, TIPE1, DENND2A, SNX8, EGFR, CRYBB2, KCND3, SLC7A8, CTPS1, MAD1L1, MSX1, CFAP46, BOC, TPSD1, RSAD2, PPP1R18, PTPRN2, SEMA6A, RNF212, LPCAT1, UEVLD, RGMA, VWA7, TRPM6, ISM1, TAS1R3, OSBPL5, LFNG, PDLIM5, SLC9B2, WBP1L, LRFN1, ATP11A, SFMBT2, CRYAA, CMIP, FBXL16, PTH2R, ARHGAP45, NTM, DEFB135, PDZRN3, USH1C, MECOM, PAQR9, MYCBPAP, AOC1, KIAA1549L, PARVG, KRTAP24-1, LRFN2, KIF23, TRIM9, LTBR, MCF2L, DHDDS, HAL, KCNN3, HSD17B8, SIGLEC15, SYTL3, HOXB7, MBP, DQX1, GABBR1, AKAP13, SLC44A4, SH3PXD2B, UNKL, SMAD6, LY6G5C, NXPE3, LILRB1, L3MBTL1, TMC8, OAF, ERGIC1, RASGRF1, PRKCZ, SULF2, HOXC11, PIEZO1, NABP1, SP110, ZNRF3, SEC14L3, CD300LG, HIPK4, H3C8, ANGPT1, KCNQ1, HDAC4, WT1
